Paper: PMC4794368
Source: Rummagene, which extracts columns of genes from supplementary tables. Genes are given as human symbols even where the study used another organism, and not in the table's order.

Column: v1.xml-Table_2-Gene_Symbol
Genes (54): KCNJ2, AGFG1, DUSP5, RAB3GAP1, DDB2, BTN2A2, AKTIP, GGCX, IGSF9B, CD3E, DOK2, ST3GAL5, TRIM38, TNFRSF25, CXCL8, GBP2, SFT2D2, CLEC4A, JCAD, ATP6V1C1, MAX, STAT3, ARPC4, CD7, TRIP4, SOD2, GIMAP6, SIX2, CDKN1A, SYNE1, PPP2R2B, GLRX5, S100A11, PRMT2, ERCC1, FAM168A, GIMAP4, TRPM3, ZKSCAN1, LEPROTL1, RTN4, TNS1, APOL2, SIGLEC9, FADS3, WIPF1, TNFRSF10B, GBP1, FYN, ECSIT, STAT1, GPR107, MOB1A, CLMN

Column: v1.xml-Table_3-Unnamed_1
Genes (23): TRIM33, DIO2, DISC1, ATP2A1, KPNA2, CYLC2, NFX1, CES2, HNF4A, RBM8A, LPCAT4, PSMF1, GRK2, DOCK6, KCNS1, CLDN8, APOBEC2, ESRRG, KCNJ15, LAMP3, VRK3, CFB, TAGLN

Column: v1.xml-Table_4-Gene_symbol
Genes (25): CHI3L1, LRRTM4, QKI, SET, TRIM33, RANBP1, SCARB1, APOBEC2, RUNX2, KLK13, TNC, NFKB2, GDF3, APOBEC3G, CYLC1, MLNR, NPAS3, DOCK6, GSTA1, GRK2, TIGD6, MARK1, DCK, ENDOD1, REPIN1
